Paper: PMC7006834
Gene lists read by software from the paper's tables and supplementary files (Rummagene). Names were converted to human gene symbols, whatever the organism studied; row order is not kept.

Column: v1.xml-Table_2-Gene
Genes (15): APOE, CYP1B1, EDNRA, GSTM1, HSPA1A, IGF2, MTHFR, NOS3, NPPA, OLFM2, OPA1, PON1, TAP1, TLR4, TP53
